Paper: PMC6778645
Gene lists read by software from the paper's tables and supplementary files (Rummagene). Names were converted to human gene symbols, whatever the organism studied; row order is not kept.

Column: CAS-110-3358-s019.xlsx-Supp_Table_3-Supplementary_Table_6_250_genes_of_hierarchical_clustering
Caption: comparing DS‐ALL and non‐DS‐ALL samples, we also used the open dataset of expression6 (Table **S6**)  Click here for additional data file
Genes (227): ABCA13, ABHD12B, ACKR3, ADARB2, ADGRF1, AIF1L, AKAP12, ALDH1A1, ALKAL2, ANO1, APBB2, ARHGAP29, ARHGAP32, ARHGEF17, ARNT2, AZU1, BAALC, BEND4, BEST3, BMP2, BMP3, BPI, BTNL9, C14orf132, C1orf226, CA1, CALD1, CALN1, CAMP, CCN2, CCNJL, CD177, CD1C, CD34, CDC42BPB, CDH4, CEACAM6, CECR2, CLEC14A, CNN3, COL24A1, COL27A1, CPAMD8, CREG2, CRISPLD1, CRMP1, CSMD1, CTHRC1, CTSG, CXCL8, CYB5R2, CYP4F3, CYTL1, DDIT4L, DDO, DEFA1, DEFA1B, DEFA3, DIPK1C, DLGAP2, DSG2, DTX1, DYNC2H1, EFCC1, EGR3, ELANE, ELOVL2, EPHA7, EPHB3, EVC, EVC2, EVPL, F13A1, F2RL3, FAM171A1, FBN2, FCRL1, FLT4, FSD1L, FXYD6, GGCX, GJC1, GLI3, GNG11, GOLGA8M, GPR176, GPRC5C, GREM1, GSDME, GSTM1, HMX2, HS6ST2, HTRA3, IFI44L, IFNLR1, IGFBP2, IGLL1, INHBB, IRAG1, IRX1, JCAD, JCHAIN, KCNJ16, KCNK17, KCNQ5, KLHL14, L3MBTL4, LAMB2, LCN10, LCN2, LCN6, LDOC1, LGR5, LHFPL6, LOXHD1, LRFN2, LRRC14B, LRRC32, LTF, LY6H, MACROH2A2, MDFI, MDGA1, MMP8, MN1, MORC4, MPO, MYEF2, MYO10, MYT1L, NEGR1, NETO1, NEU4, NFATC4, NGFR, NINL, NKD2, NOS2, NOTCH3, NPDC1, NPY, NR3C2, NR4A1, NR4A2, NR4A3, NRN1, NRP1, NRXN3, NYNRIN, OLFM4, OR13A1, OVCH2, PALM, PCDH18, PCDH9, PCLO, PDGFA, PEG10, PHGDH, PLCH1, PLPP3, PLVAP, PLXDC2, POU4F1, PPP2R2C, PROM1, PRX, PTCH1, PTPN14, PTPRD, PTPRG, RASAL1, RASSF8, RGMA, RGS1, RHOBTB1, ROBO4, RTP5, S100A12, S100A8, S100A9, SCN3A, SDC2, SDK1, SELENBP1, SEMA6A, SGCB, SGCE, SHISA2, SHROOM3, SIGLEC14, SIGLEC15, SLC7A3, SLIT2, SPATS2L, SPRY4, SPTB, STAB1, STK33, SYNM, SYT1, TBC1D9, TCL1B, TENM4, THSD7A, TLCD5, TMEM121B, TMEM236, TMEM63C, TMPRSS15, TP53INP1, TRH, TRO, TSHZ3, TSPYL5, TTC28, TUSC1, UACA, UNC79, VAT1L, VLDLR, VWA2, WDR35, XIRP1, ZFP37, ZNF662, ZNF711

Column: CAS-110-3358-s021.xlsx-Supp_Table_7-Supplementary_Table_8_200_genes_of_ROSE_clustering
Caption: We defined a ROSE gene set (Table **S8**)  Click here for additional data file
Genes (198): ABCC1, ABCG1, ABL1, ACP5, ADAM23, ADAMTS9, ADGRE5, ADGRF1, ADM, ADSS1, AGAP1, AGPS, AMBRA1, ANKS1B, ANXA11, ANXA2R, AP1B1, ARF4, ARHGEF17, ARL4C, ASB13, ATP8B4, ATP9A, AUTS2, B4GALT1, BCL9, BLK, BMP2, BMPR1B, BTLA, CA6, CABLES1, CAPN3, CCL17, CCNA1, CCNJ, CD1C, CD27, CD44, CD99, CEACAM1, CEACAM21, CHST12, CHST2, CHST6, CHST7, CISH, CLCF1, CLEC12A, CLEC12B, CLK1, CLTC, CMTM2, CNN3, COBL, CPEB2, CPNE8, CRLF2, CRYM, CSF2RB, CUX2, CYB5R2, CYTL1, DAGLB, DAPK1, DCTN4, DENND3, DOCK9, DPEP1, ELK3, ELL3, ELOA, EMB, ENAM, ENTPD1, EPHA7, ERMP1, FAM168A, FBLN7, FBXW2, FERMT2, FOXO6, FRMD8, GAB1, GALNT2, GCNT2, GFOD1, GID8, GIMAP1, GIMAP6, GMEB1, GOLGA3, GPR155, GPR176, GRK5, GYPC, HDAC9, HENMT1, HMGB1, HOXA10, HOXA3, HOXA5, HOXA9, HSD17B12, IGF2, IGF2BP2, IGFBP7, IRS1, ITGA6, ITGB7, JCAD, KANK1, KCNJ12, KCNJ2, KCNMA1, KCTD12, LAMA3, LAMP5, LGALS1, LRRC15, MAN2A2, MAP7, MCAM, MEGF6, MEIS1, MERTK, MPO, MPP7, MS4A1, MYLIP, MYLK, NCAPD3, NDUFAF6, NIBAN1, NUDT21, ORAI1, OSR2, OXCT1, PARP8, PBX1, PCDH17, PDE4D, PDGFRB, PHACTR3, PHYH, PIP5K1B, PITPNC1, PLCL2, PPHLN1, PPIL4, PRKCZ, PROM1, PSAP, PSD3, PTPRM, PTPRZ1, PYHIN1, QPRT, RAB9A, RABGAP1L, RAC1, RADIL, RALGAPA2, RAPGEF2, RBFOX2, REEP3, RIN3, RMP64, RNF125, SALL4, SFMBT2, SLC2A14, SLC2A3, SLC35D2, SLC5A3, SMAP1, SORBS1, STAP1, STRBP, SUMO1, SYNM, SYTL2, TBC1D9, TFPI, TMC8, TMT1A, TNFRSF10A, TPBG, TSPAN17, TTN, USF3, VPS13B, VPS26B, WDR20, WNT16, ZC3H12C, ZFP91, ZMYM6

Column: CAS-110-3358-s018.xlsx-Supp_Table_18-Supplementary_Table_5_Removed_genes_from_expression_analysis
Caption: clustering method and included 250 of the top 1% of differentially expressed genes (Table **S5**)  Click here for additional data file
Genes (66): AHSP, ALAS1, ALAS2, AMELY, BPY2, BPY2B, BPY2C, CDY2A, CDY2B, DAZ2, DAZ3, DAZ4, DDX3Y, DMTN, EIF1AY, EPB41, EPB41L1, EPB41L2, EPB41L3, EPB41L4A, EPB41L4B, EPB41L5, EPB42, GYPA, GYPB, HBA1, HBA2, HBB, HBD, HBE1, HBG1, HBG2, HBM, HBQ1, HBZ, HEMGN, HSFY1, HSFY2, KDM5D, NLGN4Y, PCDH11Y, PRY, PRY2, RBMY1A1, RBMY1B, RBMY1D, RBMY1E, RBMY1F, RBMY1J, RHAG, RPS4Y1, RPS4Y2, SLC4A1, SRY, TBL1Y, TGIF2LY, TMSB4Y, TSPY1, TSPY10, TSPY2, TSPY3, TSPY4, TSPY8, USP9Y, UTY, ZFY

Column: CAS-110-3358-s023.xlsx-Supp_Table_14-Unnamed_7
Caption: Initial next‐generation sequencing analysis of 25 DS‐ALL samples (Table S1) identified 19 fusions (Table **S10**)  Click here for additional data file
Genes (5): FLT3, JAK2, KRAS, NRAS, PTPN11

Column: CAS-110-3358-s030.xlsx-Supp_Table_11-Unnamed_7
Caption: genetic status, we undertook mutational (Table S15) and copy number analyses (Tables S16 and **S17**)  Click here for additional data file
Genes (7): FLT3, IKZF1, JAK2, KRAS, NRAS, PTPN11, SH2B3

Column: CAS-110-3358-s025.xlsx-Supp_Table_2-Unnamed_5
Caption: chromosome 21, such as HMGN1 or DYRK1A, showed significantly higher expression in DS‐ALL (Table **S12**)  Click here for additional data file
Genes (6): CRLF2, ETV6, NIN, PAX5, PDGFA, SSBP3

Column: CAS-110-3358-s025.xlsx-Supp_Table_2-Unnamed_6
Caption: chromosome 21, such as HMGN1 or DYRK1A, showed significantly higher expression in DS‐ALL (Table **S12**)  Click here for additional data file
Genes (6): DHCR24, NDUFA6, P2RY8, RUNX1, TTYH3, ZCCHC7

Column: CAS-110-3358-s022.xlsx-Supp_Table_16-Supplementary_Table_9_92_genes_highly_expressed_in_Ph-like_samples
Caption: (Table S1) and 118 non‐DS‐ALL samples (Tables S2 and S6) based on genes (Table **S9**)  Click here for additional data file
Genes (80): AFAP1L2, AMBRA1, ARL15, B4GALNT4, C3orf18, CA6, CABIN1, CABP7, CASP10, CCDC24, CCDC9B, CCL17, CCR6, CDK9, CFAP92, CHN2, CISH, CRHR2, CRLF2, CTNS, DCTN4, DENND3, DGKA, DRC4, ECEL1, ENAM, FAM47E, FGF6, HDAC7, HSPA12B, HTRA2, IKZF4, ITGA4, JCHAIN, KSR1, LDB3, LINGO3, LOXL3, MACF1, MACROH2A1, MAPKAPK3, MKNK1, MUC4, MYBL1, NECAP2, NOD1, NUDT4, NUDT4B, NXPH3, PGAM2, PLXNB2, PLXNB3, PNLDC1, PPP6R2, PRR5L, PRX, PTGER2, QTGAL, RNF157, SATB1, SCUBE3, SERHL2, SIRT3, SLC37A3, SLC48A1, SNAP47, SPATS2L, STN1, STX3, SV2A, TBCD, TEKTIP1, TFAP2E, TRABD2A, TSC22D4, TTYH2, UBE4B, UST, WNT9A, ZNF846

Column: CAS-110-3358-s024.xlsx-Supp_Table_15-Unnamed_7
Caption: (E1‐E6), and DS‐ALL samples fell into 4 clusters, with significantly enrichment in E6 (Table **S11**)  Click here for additional data file
Genes (7): BRAF, FLT3, IKZF1, JAK2, KRAS, NRAS, PTPN11
